Paper: PMC8498874
Gene lists read by software from the paper's tables and supplementary files (Rummagene). Names were converted to human gene symbols, whatever the organism studied; row order is not kept.

Column: ADVS-8-2005047-s003.xlsx-Overlapped_genes-Gene
Caption: conditional CHAF1A overexpression at 0, 24, 72, and 96 h after CHAF1A induction (Table **S2**)  Supplemental Table 2  Click here for additional data file
Genes (33): BCL10, BCL11A, CAMK2N1, CRABP1, CXXC5, DCN, DLX5, DLX6, DOP1B, DPYD, EGFR, HYI, IGSF9, IL11, KIAA1958, KLHL4, LIFR, LRRC1, MYB, NDUFAF2, NR3C1, PNN, RAB3B, RNF150, SH2D2A, SHISA3, SLC41A2, SLCO5A1, SORD, SQLE, TP53, ZNF302, ZSCAN2

Column: ADVS-8-2005047-s003.xlsx-RA-responsive_genes_FDR_0_1-RA-Responsive_Genes
Caption: conditional CHAF1A overexpression at 0, 24, 72, and 96 h after CHAF1A induction (Table **S2**)  Supplemental Table 2  Click here for additional data file
Genes (15): CXXC5, DKK3, DLX5, DOP1B, DPYD, EGFR, HYI, IGSF9, LIFR, LITAF, NDUFAF2, RAB3B, SH2D2A, SLC41A2, SORD
